Gene lists read by software from the paper's tables and supplementary files (Rummagene). Names were converted to human gene symbols, whatever the organism studied; row order is not kept.

Genes (12): ACTN1, ATP1B3, ATP6V0B, COPE, EEF1A1, FN1, FTH1, HINT1, KRT18, MYL6, RPL10, SLC25A5
Column: 1471-213X-7-64.nxml--Gene_Symbol
Caption: Primers were designed for a selection of 1**2**  Details of the primers used for PCR analysisACTN1ATP1B3ATP6V0BCOPEEEF1A1FN1FTH1HINT1KRT18MYL6RPL10SLC25A5

Paper: PMC1899496
